Gene lists read by software from the paper's tables and supplementary files (Rummagene). Names were converted to human gene symbols, whatever the organism studied; row order is not kept.

Genes (14): CCDC102B CNTLN DCC EBF2 FNDC1 MAGI2 NRXN1 PCDH15 PDE10A PHF19 PSD3 SNX7 TRAF1 XIRP2
Column: ADVS-9999-e76320-s001.xlsx-table_S5-Unnamed_8; ADVS-13-e76320-s002.xlsx-table_S5-Unnamed_8

Genes (17): CARS2 CHRNA3 CSMD1 DRC8 EBF2 FANCD2 FILIP1 HDAC9 KALRN LINGO2 MTAP NALCN SNTG1 SPAG16 STIM1 VPS41 XIRP2
Column: ADVS-9999-e76320-s001.xlsx-table_S5-Unnamed_20; ADVS-13-e76320-s002.xlsx-table_S5-Unnamed_20

Genes (12): AGBL4 ATXN1 CLDN10 CTNNA3 FILIP1 HSD17B12 NAALADL2 SDK1 SPON1 STK32A WDR70 ZNF385B
Column: ADVS-9999-e76320-s001.xlsx-table_S5-Unnamed_32; ADVS-13-e76320-s002.xlsx-table_S5-Unnamed_32

Genes (16): ADAMTS17 BICD1 CCSER1 CSMD3 DCC FILIP1 GIMAP6 HPSE2 HSD17B12 LINGO2 LPXN PTPRD RBFOX1 SPHKAP STPG2 TCF4
Column: ADVS-9999-e76320-s001.xlsx-table_S5-Unnamed_44; ADVS-13-e76320-s002.xlsx-table_S5-Unnamed_44

Genes (47): ADRA1A AGBL4 ART4 BEST3 CAB39L CABP5 CDADC1 CENPK CNTN4 CNTN5 CNTNAP5 CSMD2 CTNNA2 DENND6A DLG2 ECE1 ERC2 ESYT2 EXO1 FAT4 FGF14 FHIT FYN GALC GDA GRIN2A HHAT HORMAD2 KCNQ5 KHDRBS3 LAMA3 MAGI2 MARK2 ME3 MPPED2 MTMR3 NRG1 NXPH1 RELN RERE SATB1 SGPP2 SLC8A1 SNTB1 TGM4 THOP1 TRHDE
Column: ADVS-9999-e76320-s001.xlsx-table_S6-Unnamed_6; ADVS-13-e76320-s002.xlsx-table_S6-Unnamed_6

Genes (91): ABCA9 ACSL3 ADAM12 ADAMTS14 ALDH1A2 ARAP1 ART4 ASIC2 ATP8A2 ATP9B CACNB2 CAMTA1 CCBE1 CD8B CHCHD3 CNTLN CNTN4 CNTN6 CSMD1 CTNNA2 DCLK1 DERA DISP1 DRC8 EFR3A ELMO1 ERP44 EVI5 EXOSC7 FAM114A1 FAM234B FNDC3B GNAQ GPC6 GRIA1 HIPK2 HSPH1 IGFBP7 IL12B IL7R INVS IQSEC1 KCNK10 KLHL2 KSR2 L3MBTL4 LARGE1 LGR6 LINGO2 LRP1B LRP8 MAGI2 MIMS1 MYRIP NELL1 NIPA1 NSD1 NXPH1 PACRG PDE2A PIK3C2G PTER RBFOX1 RUFY1 RYR2 SATB1 SGCZ SHISA6 SHISA9 SIN3A SLC24A3 SLC35F3 SLC37A1 SLC41A3 SPATA6L STIM1 SUCLG2 TAF4B TBC1D23 TEX10 TGFBR3 THSD4 TMC1 TPD52 TXNDC16 TYW1B UBAP2 VPS41 YIPF1 ZFAND3 ZNF841
Column: ADVS-9999-e76320-s001.xlsx-table_S6-Unnamed_15; ADVS-13-e76320-s002.xlsx-table_S6-Unnamed_15

Genes (247): ABCA9 ABR ABTB2 ABTB3 ACSL3 ACSS3 ADAMTSL2 AGBL1 ALDH1A2 ART4 ATIC ATP8A2 ATP9B AUH B3GALNT2 BAIAP2L1 BIRC6 BNC2 BOLL BRI3 BRWD1 CABP5 CACNA2D3 CACNA2D4 CACNB2 CAMTA1 CATSPERE CCBE1 CDC123 CDCA7L CDH13 CDH22 CDK13 CDYL2 CEP70 CGNL1 CHCHD3 CHRM3 CLIP2 CNTLN CNTN1 CNTN4 CNTN5 CNTN6 COL23A1 COLGALT2 CPPED1 CRIM1 CSMD1 CSNK1G2 CTNNA2 DAB1 DENND5B DGKB DIP2C DLGAP1 DNAH10 DNAH11 DPP10 DPP6 DRC8 EEPD1 EFR3A ELMO1 ENOX1 EPHB1 EPHB2 ERBB4 ERICH6B ERP44 EVI5 EXO1 FAM114A1 FAM117B FAM135B FAM234B FBXW7 FCHSD2 FNDC3B FOXN3 FSHR FSIP1 FSTL4 FTO FUT8 GABRG3 GADL1 GALNTL6 GPC6 GRIN2A GSAP GSK3B HDAC9 HERC4 IL12B IL31RA INVS IQGAP2 IQSEC1 ITPR1 ITPR2 KANSL1 KCNJ6 KCNMA1 KSR2 LDB2 LGR6 LRP1B LUZP2 MACROD2 MAGI1 MAGI2 MAP2 MARCHF1 MAST4 MDGA2 MEIS1 MEP1A MGAT4A MMP16 MSRA MTMR7 MYH13 MYO5B MYOF MYOM2 MYPN NCKAP5 NDST4 NEB NEGR1 NELL1 NIPA1 NKAIN3 NLGN1 NPFFR2 NRG1 NRG3 NRXN1 NRXN3 NSD1 NTM NXPH1 OPCML PACRG PAK5 PDIA6 PEX5L PHACTR3 PIEZO2 PKHD1 PLCL1 PLEKHM3 PLPPR1 PLXDC2 PPP2R2B PRKAG2 PRKCH PRKG1 PRKN PRR5L PSD3 PTPRD PTPRT PUM1 QSOX1 RALGAPA1 RALYL RAP1GAP RBFOX1 RELN RFTN2 RFX6 RIT2 RORA RUFY1 SACM1L SERINC2 SFSWAP SGCZ SGIP1 SHISA9 SHTN1 SIN3A SLC24A2 SLC24A3 SLC25A13 SLC25A21 SLC35F2 SLC35F4 SLC6A3 SLC8A1 SLCO2A1 SMARCA5 SMCHD1 SMYD3 SNPH SNTB1 SORBS2 SORCS2 SOX5 SPATA17 SPINK5 SRGAP3 SRRM3 ST8SIA6 STAP1 STIM1 STMND1 STXBP6 SULF2 TBC1D22A TBC1D23 TBCK TBL1XR1 TECPR1 TENM4 TEX10 TGFBR3 THSD4 TLR1 TM4SF4 TMEM128 TMEM132D TMEM233 TMEM236 TPD52 TRAPPC9 TRPC1 TSHR TSPAN15 TYW1B VIT VPS41 WDFY4 WDR72 WDR88 XKR4 ZCCHC17 ZFAND3 ZFHX3 ZMYND11 ZNF438 ZNF615 ZNF727 ZNF805 ZNF841
Column: ADVS-9999-e76320-s001.xlsx-table_S6-Unnamed_24; ADVS-13-e76320-s002.xlsx-table_S6-Unnamed_24

Genes (372): ABCC4 ACAN ACVR1B ADAM10 ADAMTS12 ADAMTS17 ADAMTS18 ADAMTS9 ADGRV1 ADORA3 ADRA1A AHCYL2 AIM2 ANK2 ANK3 ANKRD30BL ANO3 APBB2 AQP7 AQP9 ARL6IP6 ASAP2 ASAP3 ASB4 ASH2L ASIC2 ASTN2 ATF2 ATP6V1G3 ATP8A2 ATPSCKMT B3GALT1 BANK1 BAZ2B BUB1B C6 C8orf74 CACNA1A CACNG2 CACNG8 CADM1 CALCRL CCDC172 CCDC77 CCSER2 CDC123 CDH13 CDH5 CDYL2 CELF6 CERS6 CFAP299 CFDP1 CFHR2 CLRN1 CMPK2 CNGA1 CNTN5 COA7 COL21A1 COPS4 CORIN CPNE7 CPPED1 CRACD CRX CSMD1 CTNNA3 CUL3 DAP3 DAPK2 DCAF10 DCC DDX11 DENND5A DIP2B DLC1 DLGAP2 DMAP1 DNAJC10 DNM3 DOCK2 DRC3 DRD2 ECD ECHDC1 EEPD1 EIF2S1 ELOVL6 EML1 EPHB2 EPS15 ERI3 EVI5 EYA2 FABP6 FAM120B FAM135A FAM171B FAM234B FANCD2 FARP1 FARS2 FBLN1 FBLN5 FBXL7 FBXO28 FCGBP FH FHIT FKBP5 FLT4 FNDC3A FRMD4A FRMD4B FSIP2 FUT8 FYB1 GABRA1 GAL3ST2 GAS7 GFRA1 GHITM GKAP1 GNG2 GP2 GPR158 GPRC5D GRB2 GRIK1 GRIP1 GRK4 GRM8 HCK HDAC4 HECA HERC2 HEXA HHAT HKDC1 HLCS HSD17B12 HTR4 IDO2 IFI16 IGSF21 INHBC IPMK ITGB2 ITGB6 JAZF1 KANSL1 KCNB2 KCNJ12 KCNJ6 KCTD1 KDM5A KIF20B KIF3B KIF6 KLHDC10 KLHDC4 KLHL24 KMO KMT2C KMT5B KYAT1 LAMA2 LHFPL3 LHPP LILRB3 LIN7A LOXL2 LPP LRMDA LTBP1 LTBP2 LUZP2 LY86 MACROD2 MAGI2 MAP2K3 MAPT MBP MDH2 MELK MIER3 MMP16 MPP7 MRAS MRPS9 MRTFA MSRA MTCL3 MTUS1 MUC12 MUC19 MUC3A MUC6 MYO16 MYO3B NAALADL2 NADK2 NBAS NBEA NBPF1 NCOR1 NEMP1 NFXL1 NIPAL1 NKAIN1 NOTCH2 NR5A2 NSF NSUN6 NXPE1 ODAD2 OPN3 OR2L13 OTOA OTUD7A PABPC3 PAK5 PALS1 PANX1 PAPPA PATJ PBX1 PDE7B PHACTR3 PHF2 PIK3C2A PKD1L3 PLA2R1 PNLIPRP3 POGZ PPARG PPFIA1 PPHLN1 PRAMEF2 PRAMEF4 PRIM2 PRKCH PRKG1 PRSS3 PSPH PTK2 PTPRD RAB11FIP2 RAB29 RAI1 RANBP3L RBFOX1 RBFOX3 RELB RIMS1 RIMS2 RNF13 RNF146 ROBO1 RP1 RUVBL1 SAMD12 SDHAF3 SENP6 SGSM3 SH2D4A SHC2 SIRPA SKIC3 SLC16A9 SLC1A7 SLC25A24 SLC26A5 SLC2A10 SLC2A14 SLC35D1 SLC35F2 SLC36A1 SLC45A2 SLC6A13 SLC9A9 SLIT3 SMO SMYD3 SNTG1 SNX29 SORBS2 SORD SPINK2 SPON1 SPSB4 SRL ST3GAL1 ST6GAL1 ST8SIA5 STAC3 STARD13 STARD3NL STK31 STOX2 STYXL1 SULF2 SUMF1 SVOPL SYCP2L SYT17 TACC2 TANC2 TAOK1 TBC1D22B TBC1D32 TBL1XR1 TCF12 TCN2 TDRD7 TERB1 TGFBR3 THOC1 TIMP2 TLK1 TM4SF4 TMEM178B TMEM202 TMEM267 TMEM87A TRABD2B TRAPPC14 TRAPPC9 TRDN TRIM40 TSPAN13 TSPAN17 TSPAN18 TTC39C TTC9 TTN UAP1 UBAP2 UBR3 USH2A USP14 USP39 USP43 UST VAV2 VNN1 VPS9D1 VWA3A WDFY1 WDSUB1 WFDC2 WNK2 WNT3 WWOX XKR4 XKR9 ZBTB7C ZC3H11D ZDHHC2 ZFHX3 ZFP37 ZFP64 ZNF141 ZNF335 ZNF385B ZNF385D ZNF536 ZNF587B ZNF77 ZXDC ZYG11A
Column: ADVS-9999-e76320-s001.xlsx-table_S7-Unnamed_25; ADVS-13-e76320-s002.xlsx-table_S7-Unnamed_25

Genes (118): A1CF ACOT7 ADGRB2 ADORA2A AGMO AREG ARF1 ARHGAP26 ARHGEF7 ARID5B BANK1 BTG3 C1QA C1QB C1QC CBX2 CBX8 CCDC141 CDC16 CHAMP1 CLIC5 CNOT1 CNTNAP2 COL16A1 CRIPT CXADR DAB1 DIS3L2 ELP3 EPHB2 ESPN ETV1 FGF1 FMN2 GABBR1 GATA3 GCOM1 GGT1 GGT5 GIMAP1-GIMAP5 GIMAP2 GIMAP4 GIMAP6 GIMAP7 GINS3 GJC2 GOT2 GPR153 GUCD1 GUK1 HERC2 HES2 HFE HHAT HLA-A HLA-F HLA-G IBA57 IL9 KCNH1 KIF26B LECT2 LTBP1 MEDAG MOG MRPL55 MYOM2 NDRG4 NFIA NHSL1 NUGGC NWD2 OBSCN OCA2 PDE7B PIGF PLEKHG1 PLEKHG5 PRKCE PRKG1 PTPRD RANBP17 RASA3 RHOQ SCN3B SESTD1 SETD6 SFMBT2 SLC25A48 SLC38A7 SLCO1B1 SLCO1B3 SLITRK6 SMAD5 SNRPD3 SOCS5 SPECC1L TAF3 TEX26 TEX29 TGFBI TMEM167A TMEM247 TNFRSF25 TRIM10 TRIM11 TRIM15 TRIM17 TRIM26 TRIM31 TRIM40 TTN UPB1 UPF3A XRCC4 ZBTB16 ZFYVE28 ZNF202
Column: ADVS-9999-e76320-s001.xlsx-table_S9-Unnamed_1; ADVS-13-e76320-s002.xlsx-table_S9-Unnamed_1

Genes (108): AK7 ALPI ALPP ANKS1A AREG ARF1 ATG2B B4GALNT3 BDKRB1 BDKRB2 BTG3 CCDC77 CNOT1 CXADR DAB1 DEF6 DIS3L2 DLG1 DLK1 ENO4 ETV1 FANCE FH FKBP5 GABRB3 GATA3 GINS3 GJC2 GOT2 GRAMD1B GSKIP GUK1 HERC2 HFE HLA-A HLA-F HLA-G IBA57 INPP5D KDM5A KIAA0232 KIF26B KMO LAIR2 LAMA3 LHX3 LILRA1 LILRA2 LILRB1 LILRB4 LTBP1 MAML2 MELTF MND1 MOG MRPL55 MYO18B MYRIP NDRG4 NEU2 NGEF NKX6-1 NPAS2 NSG1 OBSCN OCA2 POLR1H PPARD PPP1R11 PRKCE PRSS56 QSOX2 RNF187 RNF39 SCUBE3 SETD6 SFMBT2 SHTN1 SLC38A7 SLC6A13 SLCO1B1 SLCO1B3 SLCO1C1 SLITRK6 STX18 TAF3 TBXAS1 TCF7L2 TCP11 TEAD3 TMEM131L TMEM167A TMEM44 TRIM10 TRIM11 TRIM15 TRIM17 TRIM2 TRIM26 TRIM31 TRIM40 TTC39C TULP1 VAX1 WNT3A XRCC4 ZFP57 ZNF76
Column: ADVS-9999-e76320-s001.xlsx-table_S9-Unnamed_4; ADVS-13-e76320-s002.xlsx-table_S9-Unnamed_4

Genes (55): ANKDD1B ANKRD31 ARHGEF28 BTG3 CDC16 CERT1 CHAMP1 CRBN CXADR DAB1 DACH1 ELP3 GABBR1 GPM6A HFE HLA-A HLA-F HLA-G HMGCR HSD17B2 IL9 INPP5D KIF26B LECT2 LPCAT1 LTBP1 MOG NCAM1 NEU2 NGEF NHSL1 NKX6-1 NPAS3 NUGGC PDE7B POC5 POLK POLR1H PPP1R11 RASA3 RNF39 SDR42E1 SFMBT2 SH3BP4 SLC25A48 SLITRK6 SMAD5 TBXAS1 TGFBI TMEM167A TRNT1 TRPC7 UPF3A XRCC4 ZFP57
Column: ADVS-9999-e76320-s001.xlsx-table_S9-Unnamed_7; ADVS-13-e76320-s002.xlsx-table_S9-Unnamed_7

Genes (81): ANKDD1B ANKRD10 ANKRD31 ANKRD49 ARHGEF7 BANK1 BTG3 C11orf97 CASP12 CASP4 CASZ1 CDC16 CERT1 CHAMP1 CTNNA2 CXADR DACH1 DTD1 DZANK1 EDN2 FAM114A1 FOXO6 FUT4 GABBR1 GALNT7 GIMAP1-GIMAP5 GIMAP2 GIMAP4 GIMAP6 GIMAP7 GIMAP8 GPR83 GRM4 HFE HIVEP3 HLA-A HLA-F HLA-G HMGB2 HMGCR IL2RA KCNQ1 KIF26B LTBP1 MOG MRE11 MYOM2 NKX6-1 OCA2 OR10C1 OR11A1 OR2H1 PDGFD PIWIL4 POC5 POLK POLR1H POLR3F PPP1R11 PRKCE QSOX2 RASA3 RBBP9 RBM17 RNF39 SAP30 SCRG1 SEC23B SFMBT2 SLC67A1 SMIM26 SV2C TMEM156 TMEM167A TPM1 UBD UPF3A XRCC4 XYLT1 ZFP57 ZNF133
Column: ADVS-9999-e76320-s001.xlsx-table_S9-Unnamed_10; ADVS-13-e76320-s002.xlsx-table_S9-Unnamed_10

Genes (29): ARSA ATP6V0A4 C2 CCR5 CX3CR1 CYP11B2 EHBP1 ELAC2 FECH FGFR4 GATA4 GHRL HFE IL4R IRGM KLKB1 MBL2 OPTN PRICKLE1 PRKCQ PRNP PRSS1 PTPRJ RPGRIP1 SAA1 SCN5A SLC6A19 SLC6A20 STOX1
Column: ADVS-9999-e76320-s001.xlsx-table_S10-Unnamed_8; ADVS-13-e76320-s002.xlsx-table_S10-Unnamed_8

Paper: PMC13339586
